Paper: PMC6412086
Source: Rummagene, which extracts columns of genes from supplementary tables. Genes are given as human symbols even where the study used another organism, and not in the table's order.

Column: mmc1.docx-2-Gene
Caption: Kit (# 1708891, BioRad, Hercules, CA, USA). The primer sequences were listed in the **Table S1**  Supplementary TablesSee Supplementary data
Genes (31): USP1, POLA1, CHEK1, MCM2, XRCC4, WRN, HUS1, PARP1, FANCI, XRCC5, MRE11, CCNH, MAD2L1, POLA2, NBN, RFC1, ALKBH1, RFC3, MSH6, ATR, TOPBP1, RAD54B, RAD18, POLE2, TDP1, LIG3, RAD21, MSH2, RFC4, FANCC, RAD51C
